Paper: PMC7290571
Gene lists read by software from the paper's tables and supplementary files (Rummagene). Names were converted to human gene symbols, whatever the organism studied; row order is not kept.

Column: cells-09-01148.nxml--Gene_Symbol
Caption: NRG1, no other DAC-upregulated genes were compelling candidate regulators of cellular differentiation (Figure 3C, **Table 2**)  All genes at least 4-fold upregulated on 1μM DAC relative to DMSO control. p-values from ANOVA for microarray probe. RT-qPCR validation for NRG1 Type III shown in bold (p-value from Student’s 2-tailed t-test)KRT8MT1GNRG1MYH3DAZLKRT17SAA1IL18C19orf33TM4SF1ANXA3S100P
Genes (12): ANXA3 C19orf33 DAZL IL18 KRT17 KRT8 MT1G MYH3 NRG1 S100P SAA1 TM4SF1
